Source: Rummagene, which extracts columns of genes from supplementary tables. Genes are given as human symbols even where the study used another organism, and not in the table's order.

Genes (548): ABCC2 ABCD2 ABHD13 ABI2 ADAM22 ADAM23 AGK AGO2 AGPAT5 AKAP11 AKAP5 ALG11 ALKBH8 AMD1 ANKMY2 ANKRD29 ANKRD34B ANKRD34C ANKRD46 AP1S2 APOO ARFGEF3 ARHGAP26 ARMCX3 ASNS ATAD1 ATF2 ATP13A3 ATP2A2 ATP2B1 ATP6AP2 ATPAF1 ATRX AVL9 B3GALNT1 B3GALT5 BBX BCAP29 BICD1 BLTP3B BMPR2 BNIP1 BOD1L1 BPNT2 BRAF BTBD8 CACNA2D1 CACNA2D3 CACNB2 CACNB4 CADM2 CALM2 CAMK1D CAND1 CASD1 CBL CBLN2 CBLN4 CBX5 CCDC110 CCDC112 CCDC126 CCDC127 CCDC186 CD200R1 CD47 CD99L2 CDC27 CDC50A CDC5L CDH12 CDH6 CDH7 CDH8 CDK17 CDK7 CDKL5 CELF2 CFAP97 CHM CHRM2 CHST15 CLCN3 CLGN CLINT1 CLIP4 CLTC CLVS1 CLVS2 CNKSR2 CNOT7 CNTN3 CNTN4 COPA CPEB4 CS CSNK1G1 CSNK1G3 CSNK2A1 CSRNP3 CSTF2T CUL2 CUL5 CYCS CYP2R1 DCLK1 DCTN4 DCTN5 DCTN6 DDX10 DDX21 DGKE DGKH DGKI DHX33 DIP2C DLAT DLD DMXL1 DMXL2 DNAJB14 DNAJC10 DNAJC18 DNM1L DOCK3 DOCK4 DZANK1 DZIP3 EBAG9 EGR3 EIF2S1 EIF2S2 EIF4A2 EIF4E EIF5A2 ENPP5 EPHA4 EPM2AIP1 ERBB4 ESRRG EXOC4 EXTL2 FAM135B FAM13A FAM169A FAM184A FAM8A1 FAR1 FASTKD2 FGD4 FGF9 FITM2 FUT9 FZD3 G3BP2 GABRA1 GABRA2 GABRA4 GABRB1 GABRB2 GABRG2 GAD1 GAD2 GALNT13 GCC2 GCLM GDAP1 GHITM GHRL GJD2 GK GLRB GNAQ GOLT1B GPHN GPR101 GPR155 GPR158 GPR45 GPR63 GPR83 GREM1 GRIN2A GRM5 GRM7 GSK3B GUCY1A2 GUCY1B1 HIGD1A HIPK3 HLTF HNRNPH2 HOMER1 HS6ST3 HSPA4 HSPA4L HTR4 HYCC2 IL1RAPL1 IMMT IMPA1 ING3 INHBA IPO7 IRF6 ITGAV JADE3 JKAMP KBTBD3 KCNA1 KCNA2 KCNH7 KCNJ6 KCNMA1 KCNQ3 KCNQ5 KCNS2 KDM7A KGD4 KHDRBS1 KIF2A KIF3A KIF3B KIT KLF8 KLF9 KLHL11 KLHL15 KLHL28 KLHL9 KPNA4 KPNA5 L2HGDH LAMP5 LANCL1 LARP4B LEMD3 LEPROTL1 LGALSL LGI1 LIN7A LIN7C LMBR1 LMBRD2 LNPEP LNPK LONRF2 LPGAT1 LRP12 LRPPRC LRRC8B LRRTM3 LRRTM4 LUZP1 MAD2L1 MAN1A2 MAP7D2 MAP9 MARCHF5 MARCHF6 MATR3 MBNL2 MBTPS2 MCF2 MCTP2 MCTS1 MED1 MED14 MED21 MEF2A MICU3 MIGA1 MOB4 MPP7 MPZL3 MRPL47 MTCL3 MTDH MTMR6 MTMR7 MTPAP MTPN MUC15 MYO5A MYO9A NAA25 NARS1 NCBP1 NCEH1 NCOA7 NDUFAF1 NDUFAF4 NDUFAF7 NDUFS1 NDUFS4 NEBL NEDD4L NEFM NEMP1 NETO1 NETO2 NEXMIF NF1 NFX1 NIFK NIPA2 NKAP NLGN1 NOL11 NOP58 NOVA1 NPY5R NRIP1 NRXN1 NT5DC3 NUDCD1 OBI1 OCRL OLFM3 OPA1 OPCML ORC3 ORC4 OSBPL3 OSBPL8 PAFAH1B2 PAK3 PALM2AKAP2 PAPOLG PAQR9 PCDH20 PCDH7 PCDHA12 PCDHB12 PCDHB2 PCDHB4 PCDHB6 PCSK1 PDE7B PDHX PDP1 PDPK1 PEG3 PEX3 PFDN4 PGAP1 PHF20L1 PHF6 PIAS1 PIK3R1 PIKFYVE PIP4P2 PIWIL2 PJA2 PLCB1 PLCXD2 PLEK2 PLXNA2 PMM2 POLR2G PPARGC1A PPIG PPM1K PPM1L PPP1R2 PPP1R9A PPP3R1 PRAMEF8 PRDX3 PREPL PRKAA2 PRKACB PRKCA PRKCI PRR14L PSMC6 PSMD14 PTPN4 PVALB RAB11FIP2 RAB30 RAB8B RABL3 RAD23B RALGAPA1 RALGAPB RANBP6 RARS1 RASGRP1 RBBP5 RBM18 RBM27 RELCH REPS2 RFX3 RGS17 RGS4 RHOT1 RICTOR RLIM RNF128 RNF32 RNF6 RRAGA RRAGC RSBN1 RSBN1L RTN4 RUFY3 RUNDC3B SACM1L SACS SBNO1 SCG2 SCN1A SCN7A SCN9A SDCBP SEC23A SELENOI SEMA3A SENP5 SERTAD2 SETD7 SGPP2 SH3BGRL2 SHPRH SKIL SKP1 SLBP SLC16A7 SLC1A1 SLC24A2 SLC2A13 SLC30A4 SLC38A1 SLC39A10 SLC39A14 SLC3A1 SLC4A4 SLC4A7 SLC9A7 SLITRK2 SLITRK3 SMCHD1 SMCR8 SMIM18 SNX12 SNX19 SNX25 SOD2 SRPK2 SRR SSB ST8SIA3 STAM STT3B STXBP5L SUV39H2 SV2C SYNJ1 SYNPR SYT14 SYT2 TAB3 TACO1 TAFA2 TAOK1 TBC1D14 TCAF1 TCEAL9 TENM3 TGS1 THEM4 THUMPD3 TIMM17A TLCD4 TMEM178B TMEM245 TMEM33 TMEM68 TMEM69 TMX2 TMX4 TNIK TNKS2 TOGARAM1 TOMM70 TPP2 TRAM1L1 TRIM23 TRMT5 TRMT6 TTBK2 TTC19 TTC39B TTC9C TUBA4A UBASH3B UBE2D3 UBE2J1 UBE2N UBE3C UBE4A UBR1 UBR3 UGCG UHMK1 UPRT UQCRC2 USP14 USP15 USP45 UTP15 UTP4 VCPIP1 VIRMA VMA21 VMP1 VPS35 VPS50 WASL WDR36 WDR37 WDR47 XK XPR1 YIPF6 YTHDC2 YTHDF3 ZBTB1 ZBTB11 ZBTB33 ZBTB38 ZC2HC1A ZDHHC15 ZDHHC17 ZDHHC21 ZFAND5 ZFP1 ZFYVE9 ZIK1 ZKSCAN1 ZMYM2 ZNF148 ZNF445 ZRSR2 ZYG11B
Column: 41386_2019_556_MOESM7_ESM.xlsx-Table_S1-Unnamed_2
Caption: Human CC samples from 42 BD patients and 42 healthy controls (Table **S16**)  Supplementary Tables

Genes (284): ABCA7 ACVRL1 ADAMTS10 ALDH16A1 ALPL ALS2CL AMT ANKRD10 ANKS6 AP1G2 APC2 APOC1 ARAP1 ARHGAP45 ARHGEF1 ARPC1B ATP1A4 BCL6B BHMT BIN2 BIRC7 BMP1 BST2 C1QL1 CACFD1 CAND2 CASKIN1 CC2D1A CC2D1B CEACAM4 CEP131 CEP250 CHDH CIRBP CLIC3 COL11A2 COL15A1 COL24A1 COL4A3 COL5A3 COL7A1 COL9A3 CPSF4 CPT1B CRB3 CRTC2 CSRP2 CYBA CYBC1 DACT3 DENND1C DENND3 DHRS1 DMPK DOCK6 DPH7 DZIP1 EEF1G EFS EGFL7 EIF4EBP1 EMID1 ENTPD2 ENTREP1 EPHA10 EVI5L FAM193B FBLN2 FBRS FES FLI1 FMNL3 FUZ FXYD1 FXYD6 GAMT GAREM2 GFRA4 GIMAP5 GMIP GNA12 GOLM1 GPSM3 GPX3 GRIN2C GRN GTF3C5 HAP1 HAUS7 HDAC5 HDAC7 HES6 IFFO1 IFI44L IFITM2 IFRD2 IFT20 IGSF8 IL18 IL4I1 IRAK1 ITM2A IZUMO4 JOSD2 KANK3 KIF26A KIF7 KMT2B KMT5C KPTN LAMA5 LAMB2 LGALS3BP LHPP LIMK2 LMAN1L LMBR1L LMF2 LMNA LMTK1 LRCH4 LSR LTBP3 LTBP4 LTBR LZTS2 MAN2B1 MAP3K11 MAPK3 MAPK7 MARCKSL1 MAZ MBP MDK MED25 METTL26 MFAP4 MOB3A MPND MRC2 MSS51 NAPRT NDOR1 NECAP2 NEIL1 NES NEU1 NFATC2 NOP53 NOTCH1 NPR1 NTHL1 NXPH3 OLFML3 P3H1 PAGR1 PARP10 PATZ1 PAXX PCK2 PDGFRB PEAR1 PHC1 PHF1 PIDD1 PKDCC PKN1 PLA2G4B PLCD1 PLD2 PLEKHG2 PLOD1 PNCK POLD4 POLM POLR3H PPDPF PPFIA3 PRKD2 PRPSAP1 PRSS53 PTBP1 PTGER1 PXMP4 PXN PYROXD2 QPCTL R3HDM4 RAB29 RACK1 RAPGEF3 RARG RASA4 RASL12 RBPJL RFX1 RGL2 RPL13A RPL15 RPL18A RPL27A RPL29 RPL34 RPL37 RPLP0 RPLP2 RPRM RPS12 RPS21 RPS23 RPS28 RPS8 SACK1H SAMD4B SCARB1 SCRIB SETD4 SH3BP4 SIPA1 SIRT2 SIVA1 SLC12A4 SLC25A28 SLC26A6 SLC35E4 SLC44A2 SLC49A3 SLC75A1 SMARCC2 SMTN SNAPC2 SORBS3 SOX10 SPOP SRSF4 SRSF9 SSH3 ST6GALNAC2 ST6GALNAC6 STRA6 STX4 STX5 SULF2 SYNGR2 TACC3 TAX1BP3 TBC1D17 TBKBP1 TCF3 TIE1 TMEM106C TMEM134 TMEM98 TNS2 TP53I11 TPCN2 TRABD TRAF4 TREM2 TRIOBP TRIP10 TRIP6 TRNAU1AP TSC2 TSPAN15 TSPOAP1 TSTD1 TYROBP UAP1L1 UBA7 UNG USHBP1 VPS9D1 WASHC1 WDR13 WIPI1 XRCC1 YPEL1 YPEL4 ZFR2 ZFYVE21 ZNF219 ZNF414 ZYX
Column: 41386_2019_556_MOESM7_ESM.xlsx-Table_S2-Unnamed_2
Caption: Human CC samples from 42 BD patients and 42 healthy controls (Table **S16**)  Supplementary Tables

Genes (694): ABCD2 ABHD13 ACAP2 ACIN1 ACTL6B ADAM22 ADAM23 ADGRL3 AFG3L2 AGK AGPAT5 AGRN AKAP11 AKAP5 ALDH16A1 ALKBH8 ALPL AMD1 ANKMY2 ANKRD34B ANKRD34C ANKS6 APOO AQR ARAP1 ARFGEF3 ARHGAP26 ARMCX3 ARPC1B ATAD1 ATG16L1 ATP2A2 ATP2B1 ATP5F1D ATPAF1 AVL9 B3GALNT1 B3GALT1 BAIAP3 BBX BCAP29 BCL2L1 BCL6B BHMT BICD1 BIN2 BMP1 BMPR2 BNIP1 BOD1L1 BRAF BTBD8 BTD CAB39 CACNA2D1 CACNA2D3 CACNB4 CADM2 CALM2 CAMK1D CAND1 CARMIL1 CARNS1 CASD1 CASKIN1 CASP8AP2 CBLB CBS CC2D1A CC2D1B CCDC126 CCDC186 CCDC9 CD99L2 CDC27 CDC42BPA CDC45 CDC50A CDC5L CDH6 CDH8 CDKL5 CELF2 CEP250 CETN3 CFAP97 CHD3 CHDH CHRM2 CHST15 CINP CLASP1 CLCN3 CLIC3 CLIP4 CLTC CLU CLVS1 CLVS2 CNKSR2 CNOT7 CNTN3 COL11A2 COL16A1 COL20A1 COL4A3 COL5A3 COL9A3 COMMD9 COPA CPEB4 CPLX3 CRNKL1 CRTC2 CS CSNK2A1 CSRP2 CTSZ CUL5 CYRIB DACT3 DCAF1 DCLK1 DCLK2 DCTN4 DCUN1D1 DENND3 DGKH DGKI DHDDS DHRS1 DHX33 DHX36 DIP2C DLAT DLD DLG3 DMPK DMXL1 DMXL2 DNAJC18 DNLZ DNM1L DOCK3 DOCK4 DOCK6 DTX3 DYNC1I2 DZIP1 EEF1G EFEMP2 EFS EGFL7 EGR3 EIF2S2 EIF4E EIF5A2 EMID1 EML5 ENPP5 ENTPD2 ENTPD4 ENTREP1 EPB41L3 EPHA4 ERO1A ESRRG EVI5L EWSR1 EXOC4 EXTL2 FAM135B FAM13A FAM169A FAM184A FAM193B FAM8A1 FAM91A1 FAR1 FARSB FASTKD2 FBLN2 FGD4 FGF9 FIS1 FLI1 FMNL3 FRY FXYD6 FZD3 G3BP2 GABRA4 GABRB1 GABRB2 GABRG2 GAD2 GALNT13 GAMT GAPVD1 GBA2 GCC2 GCNT2 GFM1 GFM2 GFPT1 GHITM GJD2 GLRB GMIP GNA12 GNAI2 GOLT1B GPLD1 GPR155 GPR158 GPR45 GPR63 GPX3 GRAP GREM1 GRIA2 GRIA4 GRIN2A GRIN2C GRM5 GRM7 GRN GSK3B GSTM4 GUCY1A2 GUCY1B1 HAP1 HAUS7 HDAC5 HECTD1 HES6 HIGD1A HIPK3 HLTF HMCES HOMER1 HPS4 HSPA4 HSPA4L IFFO1 IFI35 IGSF8 IL1RAPL1 IMMT INHBA IPO11 IPO7 IRAK1 IRF6 ISG15 ITGAV ITM2A JADE3 JMJD8 KANSL3 KBTBD3 KCNA1 KCNA2 KCNH7 KCNJ6 KCNQ3 KCNQ5 KDM7A KHDRBS1 KIF26A KIF3B KLHL11 KLHL15 KLHL28 KLHL9 KMT2B KMT5C KPNA4 KPNA5 L2HGDH LAMB2 LAMP5 LANCL1 LARP7 LAS1L LEMD3 LEPROTL1 LGALS3BP LGALSL LHPP LIN7C LIPE LMBR1 LMBRD2 LMF2 LMNA LNPK LONRF2 LRCH4 LRP12 LRPPRC LRRC8B LRRTM3 LRRTM4 LSR LTBP3 LUZP1 LYSET LZTS2 MAN1A2 MAN2B1 MAP3K11 MAP7D2 MAP9 MAPK3 MAPK9 MARCHF5 MARCHF6 MARCKSL1 MARK1 MARK2 MATR3 MB21D2 MBNL1 MBNL2 MBP MBTPS2 MCF2 MCTP2 MCTS1 MDGA2 MED1 MED21 MEF2A MICU3 MOB3A MOB4 MPP7 MPZL3 MRC2 MRPL1 MRPL47 MTA1 MTDH MTFR2 MTMR6 MTMR7 MTPN MXRA8 MYCBP2 MYO5A MYO9A MYO9B NAPRT NARS1 NCBP1 NCEH1 NCOA7 NCSTN NDOR1 NDUFAF4 NDUFAF7 NDUFS1 NDUFS4 NECAB3 NECAP2 NEDD4L NEFM NEIL1 NES NETO1 NETO2 NEU1 NEXMIF NF1 NFX1 NKIRAS2 NLGN1 NNAT NOL11 NOP53 NOP58 NOTCH1 NPR1 NRCAM NRIP1 NRXN1 NT5DC3 NUDT18 NUMA1 NXPH3 OBI1 OCRL OLFM3 OLFML3 OSBPL3 OSBPL8 OST4 OXR1 P3H1 P3H4 PAFAH1B2 PAK4 PALM2AKAP2 PAPOLG PAQR9 PBRM1 PCDH20 PCDH7 PCDHB12 PCDHB6 PCSK1 PDHX PDP1 PDPK1 PDS5A PDXDC1 PEAR1 PEG3 PEX3 PGAP1 PHC1 PHF20L1 PHF6 PIAS1 PIGU PIKFYVE PIP4P2 PIP5K1C PIWIL2 PJA2 PLA2G4B PLCB1 PLCB4 PLCE1 PLEK2 PLXNA2 PMM2 PNKP POLM POLR2B POLR3H PPARGC1A PPFIA3 PPIG PPM1K PPP1R9A PPP2R5E PPP3R1 PRAMEF8 PRDX3 PREPL PRKAA2 PRKACB PRKCA PRKCI PRR14L PRRC2A PSMB7 PSMC6 PTBP1 PTCD3 PTPN2 PTPN4 PTPRJ PVALB PXMP4 PXN PYROXD2 RAB11FIP2 RAB29 RABGAP1 RABL3 RACK1 RAD23B RALGAPA1 RALGAPA2 RAMAC RANBP6 RAP1GDS1 RAPGEF2 RAPGEF3 RARG RARS1 RASGRP1 RBBP5 RBM18 RBM27 RELCH RFX3 RGS17 RGS20 RGS4 RHOT1 RICTOR RIMS1 RNFT1 ROBO2 RPL13 RPL13A RPL15 RPL18A RPL19 RPL27A RPL29 RPL34 RPL6 RPLP0 RPLP2 RPRM RPS12 RPS15 RPS23 RPS6KA1 RPS6KB2 RPS8 RRAGA RRAGC RSBN1L RSL24D1 RSPH9 RUFY3 SACM1L SACS SAFB SAMD4B SBNO1 SCARB1 SCG2 SCMH1 SCN1A SEC23A SELENOH SELENOI SELENOO SEMA3A SENP5 SETD7 SGPP2 SGSM2 SH3BP4 SHISAL1 SHPRH SKIL SKP1 SLC15A3 SLC16A7 SLC1A1 SLC22A8 SLC24A2 SLC25A28 SLC2A13 SLC30A4 SLC38A1 SLC39A10 SLC39A14 SLC44A2 SLC4A4 SLC4A7 SLC7A8 SLC8A3 SLC9A7 SLITRK2 SLITRK3 SMARCC2 SMCHD1 SMCR8 SNRNP70 SNX12 SNX19 SNX25 SOD2 SORBS1 SOX10 SPAG9 SPOPL SRPK2 SRR SRSF4 SRSF9 SSBP3 SSH3 ST6GALNAC6 ST8SIA3 STK11 STT3B STX5 STXBP5L SULF2 SUPT6H SUZ12 SV2C SYNGR2 SYNJ1 SYNPR SYT14 SYT2 TAB3 TACC3 TACO1 TAOK1 TAX1BP3 TBKBP1 TCF3 TENM3 TGS1 THEM4 TIE1 TIMM17A TLK1 TLN2 TMCC2 TMED3 TMEM106C TMEM178B TMEM185A TMEM33 TMEM68 TMEM98 TMX4 TNS2 TOGARAM1 TOMM70 TOP2B TOR1AIP2 TP53I11 TPCN2 TPP2 TRAF4 TRAM1L1 TRIM23 TRIOBP TRIP10 TRMT10A TRMT5 TRMT6 TRNAU1AP TRPC1 TSC2 TSC22D2 TSPOAP1 TTBK2 TTC39B TTC9C TUBA4A TYROBP UAP1L1 UBASH3B UBE2N UBE4A UBR1 UBR3 UGCG UNC13B UPF3A USE1 USP14 USP15 USP45 USP47 USP48 USP9X UTP15 UTP4 VCPIP1 VIRMA VMA21 VMP1 VPS35 VPS50 VPS52 VPS9D1 WASL WDR37 WDR54 WDR82 WNK1 WNK3 XK XPR1 YPEL4 YTHDC2 YTHDF3 ZBTB1 ZBTB11 ZDHHC17 ZDHHC21 ZFAND5 ZFYVE9 ZIK1 ZKSCAN1 ZMYM2 ZNF445 ZYG11B
Column: 41386_2019_556_MOESM7_ESM.xlsx-Table_S7-Unnamed_4
Caption: Human CC samples from 42 BD patients and 42 healthy controls (Table **S16**)  Supplementary Tables

Genes (580): ABCD2 ABCE1 ABHD13 ABI2 ACACA ACAP2 ACO2 ACTL6B AGK AGPAT5 AGRN AKAP11 AKAP5 ALDH16A1 ALG11 ALKBH8 AMD1 ANKMY2 ANKRD34B ANKS6 APOO ARAP1 ARFGEF1 ARFGEF3 ARHGAP26 ARHGAP45 ARHGEF9 ARIH1 ARMC9 ARMCX3 ARPC1B ARPC2 ASH2L ASNS ATAD1 ATAT1 ATG16L1 ATP2B1 ATPAF1 ATRX AVL9 B4GALT6 BAIAP3 BCAP29 BCL2L1 BCL6B BHMT BICD1 BMP1 BNIP1 BOD1L1 BRAF BTBD8 CACNB1 CACNB4 CADM2 CAMK1D CAMTA1 CAND1 CARMIL1 CASD1 CASKIN1 CBL CBS CBX5 CC2D1B CDC27 CDC50A CDH6 CDK12 CDKL5 CELF2 CEP250 CERS5 CFAP97 CHM CHRM2 CHST15 CIRBP CISD2 CLCN3 CLTC CLVS1 CMPK1 CNKSR2 CNOT7 COL11A2 COL4A3 COL9A3 COPA COPS2 CPEB4 CPSF4 CRAT CRNKL1 CRTC2 CSK CSNK2A1 CSRP2 CSTF2T CUL5 CYBA CYBC1 CYP2U1 CYREN DACT3 DCAF1 DCTN4 DCTN5 DCTN6 DDX21 DENND3 DGKH DGKI DHRS1 DHX33 DHX36 DIP2C DLAT DLD DLG3 DMPK DMXL1 DNAJC10 DNAJC18 DNM1 DNM1L DZIP1 EBAG9 EEF1G EFEMP2 EGFL7 EGR3 EIF2S1 EIF4E EIF5A2 EMID1 ENPP5 ENTREP1 EPHA4 EPM2AIP1 ERC2 EWSR1 EXOC4 EXTL2 FAM135B FAM13A FAM184A FAM8A1 FAR1 FASTKD2 FGD4 FGF9 FITM2 FKBP10 FLI1 FMNL3 FXYD1 FXYD6 FZD3 GABRB2 GABRG2 GAD2 GALNT13 GALT GAPVD1 GAREM2 GCC2 GCLM GFM1 GFPT1 GGCT GIN1 GJD2 GLDC GLRB GMIP GOLT1B GPR155 GPR158 GPR45 GPR63 GPR83 GPSM3 GPX3 GREM1 GRIA2 GRIA4 GRIN2A GRIN2C GRM5 GRN GSK3B GUCY1A2 GUCY1B1 HAP1 HAUS7 HDAC5 HECTD1 HIPK3 HLTF HMCES HOMER1 HPS4 HSPA4 HSPA4L HSPA9 IFI44L IFRD2 IFT20 IGSF8 IL18 IL1RAPL1 IMPA1 ING3 IPO7 ITM2A JADE3 JMJD8 KBTBD3 KCNA1 KCNA2 KCNH7 KCNJ6 KCNQ3 KCNQ5 KCNS2 KDM7A KHDRBS1 KIF26A KIF3B KLF9 KLHL11 KLHL15 KLHL9 KMT2B KMT5C KPNA4 KPNA5 L2HGDH LAMB2 LAMP5 LAS1L LEMD3 LGALSL LHPP LIN7C LIPE LMBR1 LMBRD2 LMF2 LNPK LRPPRC LRRC45 LRRC8B LRRTM3 LRRTM4 LTBP3 LUZP1 LZTS2 MAN1A2 MAN2B1 MAP2 MAP3K11 MAP3K3 MAP7D2 MAPK3 MARCHF5 MARCHF6 MARK1 MATR3 MAZ MBNL2 MBP MBTPS2 MCF2 MCHR1 MCTS1 MED1 MED14 MEF2A MGAT1 MICU3 MIMS1 MMGT1 MOB3A MPND MPP7 MRPL47 MTCL3 MTDH MTFR2 MTPN MYO5A MYO9A NARS1 NCBP1 NCEH1 NCSTN NDOR1 NDUFAF4 NDUFS1 NECAP2 NEDD4 NEDD4L NEFM NEMP1 NES NETO1 NETO2 NEU1 NF1 NFX1 NIPA2 NKAP NLGN1 NOL11 NOP53 NOP58 NRCAM NRIP1 NRXN1 NT5DC3 NUP98 NXPH3 OCEL1 OCRL OLFM3 OLFML3 ORC3 OSBPL3 OSBPL8 P3H4 P4HA2 PAFAH1B2 PAK3 PALM2AKAP2 PALS1 PAPOLG PAQR9 PCDH20 PCDH7 PCDHB12 PCDHB2 PCDHB6 PCK2 PCLO PCSK1 PDE7B PDP1 PDPK1 PEAR1 PEG3 PEX3 PGAP1 PHF20L1 PHF6 PIAS1 PIK3R1 PIKFYVE PIP4P2 PIWIL2 PJA2 PKN1 PLCB1 PLCB4 PLD2 PLOD1 PLXNA2 PMVK POLR2B POLR3H PPARGC1A PPFIA3 PPIG PPM1K PPP1R9A PPP3R1 PRAMEF8 PRDM2 PREPL PRKACB PRKCB PRKCI PRPSAP1 PRR14L PSMC6 PTBP1 PTPN4 PVALB PXMP4 R3HDM4 RAB11FIP2 RAB30 RABGAP1 RABL3 RACK1 RAD23B RALGAPA1 RANBP2 RANBP6 RAP1GDS1 RAPGEF2 RASGRP1 RBBP5 RBPJL RELCH REPS2 RGS17 RGS4 RIMS1 RNF32 RNF8 ROCK2 RPL13A RPL15 RPL19 RPL27A RPL29 RPL34 RPL6 RPLP0 RPRM RPS12 RPS21 RPS23 RPS6KA1 RPS8 RRAGA RSBN1L RTN4 RUFY3 RUNDC3B SACM1L SACS SAT2 SBNO1 SCG2 SCN1A SEMA3A SERTAD2 SETD4 SGPP2 SH3BP4 SH3GL3 SKIL SKP1 SLC16A7 SLC1A1 SLC24A2 SLC25A28 SLC26A6 SLC2A13 SLC30A4 SLC33A1 SLC39A10 SLC39A14 SLC44A2 SLC4A4 SLC4A7 SLC68A1 SLC9A7 SLITRK2 SLITRK3 SMARCC2 SMARCE1 SMCHD1 SNX12 SNX19 SNX25 SOD2 SORBS1 SOS2 SPOP SPOPL SRPK2 SSB SSH3 ST8SIA3 STAM STK38 STRBP STT3B STX4 STX5 STXBP5L SUCO SUPT6H SV2C SVBP SYNJ1 SYT14 SYT2 TAB3 TACC3 TACO1 TANC2 TAOK1 TBKBP1 TCAF1 TENM3 TGS1 THUMPD3 TIMM10B TLK1 TLN2 TMED3 TMEM106C TMEM132B TMEM178B TMEM33 TMEM68 TMEM69 TMX4 TNS2 TOGARAM1 TOMM70 TOP2B TP53I11 TPP2 TRAF4 TRAM1L1 TRIM23 TRIM41 TRMT10A TRMT5 TRMT6 TRNAU1AP TSC2 TSPOAP1 TTC39B TTC9C TTLL7 TUBA4A TXNDC9 UAP1L1 UBASH3B UBE2D3 UBE2N UBE3C UBE4A UBR1 UBR3 UBR4 UNC13B UPRT USE1 USP45 USP48 USP9X UTP15 VARS2 VCPIP1 VIRMA VMA21 VMP1 VPS35 VPS9D1 WASL WDR37 WIPF2 WNK1 YIPF6 YPEL4 YTHDC2 YTHDF3 YWHAZ ZBTB38 ZBTB5 ZDHHC13 ZDHHC17 ZDHHC21 ZFAND5 ZFYVE21 ZKSCAN1 ZMYM2 ZMYND8 ZNF445 ZYG11B ZYX
Column: 41386_2019_556_MOESM7_ESM.xlsx-Table_S8-Unnamed_4
Caption: Human CC samples from 42 BD patients and 42 healthy controls (Table **S16**)  Supplementary Tables

Genes (428): ABCD2 ABHD13 ACAP2 ACTL6B AGK AGPAT5 AGRN AKAP11 AKAP5 ALDH16A1 ALKBH8 AMD1 ANKMY2 ANKRD34B ANKS6 APOO ARAP1 ARFGEF3 ARHGAP26 ARMCX3 ARPC1B ATAD1 ATG16L1 ATP2B1 ATPAF1 AVL9 BAIAP3 BCAP29 BCL2L1 BCL6B BHMT BICD1 BMP1 BNIP1 BOD1L1 BRAF BTBD8 CACNB4 CADM2 CAMK1D CAND1 CARMIL1 CASD1 CASKIN1 CBS CC2D1B CDC27 CDC50A CDH6 CELF2 CEP250 CFAP97 CHRM2 CHST15 CLCN3 CLTC CLVS1 CNKSR2 CNOT7 COL11A2 COL4A3 COL9A3 COPA CPEB4 CRNKL1 CRTC2 CSNK2A1 CSRP2 CUL5 DACT3 DCAF1 DCTN4 DENND3 DGKH DGKI DHRS1 DHX33 DHX36 DIP2C DLAT DLD DLG3 DMPK DMXL1 DNAJC18 DNM1L DZIP1 EEF1G EFEMP2 EGFL7 EGR3 EIF4E EIF5A2 EMID1 ENPP5 ENTREP1 EPHA4 EWSR1 EXOC4 EXTL2 FAM135B FAM13A FAM184A FAR1 FASTKD2 FGD4 FGF9 FLI1 FMNL3 FXYD6 FZD3 GABRB2 GABRG2 GAD2 GALNT13 GAPVD1 GCC2 GFM1 GFPT1 GJD2 GLRB GMIP GOLT1B GPR155 GPR158 GPR45 GPR63 GPX3 GREM1 GRIA2 GRIA4 GRIN2A GRIN2C GRM5 GRN GSK3B GUCY1A2 GUCY1B1 HAP1 HAUS7 HDAC5 HECTD1 HIPK3 HLTF HMCES HOMER1 HPS4 HSPA4 HSPA4L IGSF8 IL1RAPL1 IPO7 ITM2A JADE3 JMJD8 KBTBD3 KCNA1 KCNA2 KCNH7 KCNJ6 KCNQ3 KCNQ5 KDM7A KHDRBS1 KIF26A KIF3B KLHL11 KLHL15 KLHL9 KMT2B KMT5C KPNA4 KPNA5 L2HGDH LAMB2 LAMP5 LAS1L LEMD3 LGALSL LHPP LIN7C LIPE LMBR1 LMBRD2 LMF2 LNPK LRPPRC LRRC8B LRRTM3 LRRTM4 LTBP3 LUZP1 LZTS2 MAN1A2 MAN2B1 MAP3K11 MAP7D2 MAPK3 MARCHF5 MARCHF6 MARK1 MATR3 MBNL2 MBTPS2 MCF2 MCTS1 MED1 MEF2A MICU3 MOB3A MPP7 MRPL47 MTDH MTFR2 MTPN MYO9A NARS1 NCBP1 NCEH1 NCSTN NDOR1 NDUFAF4 NDUFS1 NECAP2 NEDD4L NEFM NES NETO1 NETO2 NEU1 NF1 NFX1 NLGN1 NOL11 NOP53 NOP58 NRCAM NRIP1 NRXN1 NT5DC3 NXPH3 OCRL OLFM3 OLFML3 OSBPL3 OSBPL8 P3H4 PAFAH1B2 PALM2AKAP2 PAPOLG PAQR9 PCDH20 PCDH7 PCDHB12 PCDHB6 PCSK1 PDP1 PDPK1 PEAR1 PEG3 PEX3 PGAP1 PHF20L1 PHF6 PIAS1 PIKFYVE PIP4P2 PIWIL2 PJA2 PLCB1 PLCB4 PLXNA2 POLR2B POLR3H PPARGC1A PPFIA3 PPIG PPM1K PPP1R9A PPP3R1 PRAMEF8 PREPL PRKACB PRKCI PRR14L PSMC6 PTBP1 PTPN4 PVALB PXMP4 RAB11FIP2 RABGAP1 RABL3 RACK1 RAD23B RALGAPA1 RANBP6 RAP1GDS1 RAPGEF2 RASGRP1 RBBP5 RELCH RGS17 RGS4 RIMS1 RPL13A RPL15 RPL19 RPL27A RPL29 RPL34 RPL6 RPLP0 RPRM RPS12 RPS23 RPS6KA1 RPS8 RRAGA RSBN1L RUFY3 SACM1L SACS SBNO1 SCG2 SCN1A SEMA3A SGPP2 SH3BP4 SKIL SKP1 SLC16A7 SLC1A1 SLC24A2 SLC25A28 SLC2A13 SLC30A4 SLC39A10 SLC39A14 SLC44A2 SLC4A4 SLC4A7 SLC9A7 SLITRK2 SLITRK3 SMARCC2 SMCHD1 SNX12 SNX19 SNX25 SOD2 SORBS1 SPOPL SRPK2 SSH3 ST8SIA3 STT3B STX5 STXBP5L SUPT6H SV2C SYNJ1 SYT14 SYT2 TAB3 TACC3 TACO1 TAOK1 TBKBP1 TENM3 TGS1 TLK1 TLN2 TMED3 TMEM106C TMEM178B TMEM33 TMEM68 TMX4 TNS2 TOGARAM1 TOMM70 TOP2B TP53I11 TPP2 TRAF4 TRAM1L1 TRIM23 TRMT10A TRMT5 TRMT6 TRNAU1AP TSC2 TSPOAP1 TTC39B TTC9C TUBA4A UAP1L1 UBASH3B UBE2N UBE4A UBR1 UBR3 UNC13B USE1 USP45 USP48 USP9X UTP15 VCPIP1 VIRMA VMA21 VMP1 VPS35 VPS9D1 WASL WDR37 WNK1 YPEL4 YTHDC2 YTHDF3 ZDHHC17 ZDHHC21 ZFAND5 ZKSCAN1 ZMYM2 ZNF445 ZYG11B
Column: 41386_2019_556_MOESM7_ESM.xlsx-Table_S9-Unnamed_4
Caption: Human CC samples from 42 BD patients and 42 healthy controls (Table **S16**)  Supplementary Tables

Genes (52): ACAP2 ACTL6B AGRN ATG16L1 BAIAP3 BCL2L1 CARMIL1 CBS CRNKL1 DCAF1 DHX36 DLG3 EFEMP2 EWSR1 GAPVD1 GFM1 GFPT1 GRIA2 GRIA4 HECTD1 HMCES HPS4 JMJD8 LAS1L LIPE MARK1 MTFR2 NCSTN NRCAM P3H4 PLCB4 POLR2B RABGAP1 RAP1GDS1 RAPGEF2 RIMS1 RPL19 RPL6 RPS6KA1 SORBS1 SPOPL SUPT6H TLK1 TLN2 TMED3 TOP2B TRMT10A UNC13B USE1 USP48 USP9X WNK1
Column: 41386_2019_556_MOESM7_ESM.xlsx-Table_S10-Unnamed_2
Caption: Human CC samples from 42 BD patients and 42 healthy controls (Table **S16**)  Supplementary Tables

Genes (190): ACOT12 ACTN3 ACY1 AIP ANKRD13D ANO1 ARNT BBX BOLA1 BRCA1 BRMS1 C1orf54 CA14 CABP2 CACNA1C CAPN1 CATSPER1 CCDC54 CCDC87 CCNDBP1 CD248 CD300LG CD5 CDC42EP2 CDK2AP2 CERS2 CFAP97D1 CIP2A CNIH2 COPE CRLF1 CRTC1 CST6 CTSF CTSK CYB561A3 DHX8 DNAH1 EFTUD2 EHBP1L1 EIF1AD EMP2 ERC1 FADS1 FADS2 FADS3 FBXL14 FGF3 FOSL1 G6PC3 GABPB2 GAL3ST3 GANAB GATAD2A GLT8D1 GLYCTK GMIP GOLGA4 GPATCH8 GPR152 GRIN2A GRK2 GRN H2AC21 HAPLN4 HAPSTR1 HROB IFT57 INCENP IQCF1 ITIH1 ITIH3 ITIH4 KAT5 KCNK7 KDSR KLC2 KLHL26 KXD1 LPAR2 LRFN4 LRRC57 LTBP3 LYSMD1 MAP3K11 MAPDA MAU2 MEOX1 MLH1 MORC1 MPP2 MPP3 MRPL11 MTA2 MTMR11 MUSTN1 NADSYN1 NCAN NDUFV1 NEK4 NISCH NMT1 NPAS4 NR2C2AP NT5DC2 NUDT8 OTUD7B PACS1 PBX4 PC PCBP4 PCNX3 PDE4C PELI3 PHF14 PITPNM1 PLA2G4F PLEKHO1 POLA2 POLD4 POU3F2 PPFIA1 PPP1CA PPY PRKCD PRPF3 RAB3IL1 RBM4 RETNLB REX1BD RFT1 RHOD RIN1 RNASET2 RNF152 RPRD2 RPS23 RPS6KB2 RRP9 SART1 SAXO4 SCN9A SEMA3G SEMA6C SERPINB12 SF3B2 SF3B4 SFMBT1 SLC25A45 SLC29A2 SLC38A11 SNAP23 SPTBN2 SPTBN5 STARD9 STIMATE SUGP1 SUGP2 SYT12 TAF6L TARS2 TBC1D10C TBX10 TGM7 TMEM101 TMEM106B TMEM134 TMEM151A TMEM87A TMUB2 TNFRSF11A TP53BP1 TSGA10IP TSSK6 TUT1 UBTF UBXN1 UPF1 UQCC3 USP7 VPS37C VPS39 VPS45 VWCE VWDE WNT5B YIF1A ZNF106 ZNF14 ZSCAN29
Column: 41386_2019_556_MOESM7_ESM.xlsx-Table_S12-Unnamed_1
Caption: Human CC samples from 42 BD patients and 42 healthy controls (Table **S16**)  Supplementary Tables

Genes (14): ADD3 ASB16 CACNA1C CDAN1 CILP2 GLYCTK GNL3 HAPLN4 LMAN2L LOC124902694 NMB PACS1 PLEKHO1 PPM1M
Column: 41386_2019_556_MOESM7_ESM.xlsx-Table_S13-Unnamed_1
Caption: Human CC samples from 42 BD patients and 42 healthy controls (Table **S16**)  Supplementary Tables

Genes (40): ATXN7L3 CTSF CTSS DCLK3 DENND11 FADS1 FEN1 GATAD2A GLT8D1 GLYCTK GOLGA6L4 GSTP1 HOMER3 KCNS1 KMT2E LRRC57 LRRFIP2 MAP3K11 MAU2 MRPS33 NEK4 NMB PACS1 PC PPM1M RIMS4 RIN1 SFMBT1 SSH3 TARS2 TMEM151A TOP6BL TRANK1 VPS39 VWDE WDR73 ZCCHC2 ZNF101 ZNF14 ZSCAN2
Column: 41386_2019_556_MOESM7_ESM.xlsx-Table_S14-Unnamed_1
Caption: Human CC samples from 42 BD patients and 42 healthy controls (Table **S16**)  Supplementary Tables

Genes (40): ATXN7L3 CTSF CTSS DCLK3 DENND11 FADS1 FEN1 GATAD2A GLT8D1 GLYCTK GSTP1 HOMER3 KCNS1 KMT2E LRRC57 LRRFIP2 MAP3K11 MAU2 MRPS33 MUSTN1 NEK4 NMB PACS1 PC PPM1M RIMS4 RIN1 SFMBT1 SSH3 TARS2 TMEM151A TOP6BL TRANK1 VPS39 VWDE WDR73 ZCCHC2 ZNF101 ZNF14 ZSCAN2
Column: 41386_2019_556_MOESM7_ESM.xlsx-Table_S14-Unnamed_2
Caption: Human CC samples from 42 BD patients and 42 healthy controls (Table **S16**)  Supplementary Tables

Genes (12): BBX GMIP GRIN2A GRN LTBP3 MAP3K11 PLA2G4B POLD4 RPS23 SCN9A SSH3 TMEM134
Column: 41386_2019_556_MOESM7_ESM.xlsx-Table_S15-Table_S15_DE_analysis_of_lithium_and_BD-related_DE_genes_in_human_brain_samples
Caption: Human CC samples from 42 BD patients and 42 healthy controls (Table **S16**)  Supplementary Tables

Paper: PMC7162887
